Source: Rummagene, which extracts columns of genes from supplementary tables. Genes are given as human symbols even where the study used another organism, and not in the table's order.

Genes (1137): AAAS, AARS1, ABCB6, ABCD4, ABCE1, ABCF3, ABHD16A, ABHD17A, ACAA1, ACADS, ACADVL, ACAP1, ACAP3, ACCS, ACP1, ACSL1, ACSL5, ACSS1, ACTB, ACTG1, ACTN4, ACTR1A, ACTR1B, ADA, ADAM15, ADAM8, ADAR, ADCK5, ADCY3, ADCY7, ADPGK, ADRM1, AGER, AGRN, AHRR, AIP, AKR1B1, AKT1, AKT2, ALCAM, ALDH4A1, ALG3, ALOX5, ALPK1, AMDHD2, AMPD2, ANAPC2, ANAPC4, ANAPC5, ANKLE2, ANKRA2, ANKRD13D, ANKRD28, ANKRD37, ANKZF1, ANO9, ANTKMT, ANXA6, AP1G2, AP2A1, AP3D1, AP3M2, AP5Z1, APBA3, APBB3, APEH, APEX1, APOBEC3G, APRT, ARAP1, ARF1, ARFGAP1, ARFIP2, ARFRP1, ARHGAP27, ARHGAP33, ARHGAP9, ARHGDIA, ARHGEF1, ARHGEF39, ARL6IP4, ARPC1B, ARRDC1, ARSA, ASAH1, ASL, ASNS, ASPM, ASPSCR1, ASXL1, ATAD3B, ATG16L1, ATG16L2, ATG4B, ATG9A, ATOSA, ATP13A1, ATP2A2, ATP5F1A, ATP6V0B, ATXN2L, AUP1, AURKB, B2M, BAK1, BAP1, BAZ2A, BCS1L, BET1L, BLK, BORCS8-MEF2B, BRAT1, BRD1, BRD2, BRD9, BST2, BTN3A1, BTN3A2, C1orf159, C1orf35, CALCOCO1, CALM3, CALR, CAPN1, CAPN10, CAPN15, CARD8, CARMIL2, CARS1, CARS2, CASP4, CCDC107, CCDC66, CCDC78, CCDC88A, CCHCR1, CCM2, CCNA2, CCNL1, CCT2, CCT5, CCT6A, CCT7, CCT8, CD164, CD22, CD274, CD37, CD40, CD48, CD53, CD63, CD74, CD79B, CD81, CDC16, CDK10, CDK11A, CDK5RAP3, CDK9, CDT1, CENPO, CENPT, CENPX, CEP164, CEP295, CEP95, CERS2, CFAP410, CFL1, CHD1, CHERP, CHI3L2, CHKB, CHPF2, CHTF18, CHTOP, CIAO3, CIB1, CIITA, CIMAP1B, CIRBP, CLASRP, CLCN7, CLDN15, CLK1, CLN3, CLPTM1, CLPTM1L, CLSTN1, CLUH, CNDP2, CNOT3, CNPPD1, CNTROB, COASY, COG1, COMMD3, COMMD3-BMI1, COMMD4, COPE, COPG1, COPS6, COQ9, CORO1A, CORO1B, COX4I1, CPAP, CPNE1, CPNE5, CPSF4, CPT1B, CPXM1, CRACR2B, CRELD2, CRIP1, CRTC2, CRYZ, CSDE1, CSK, CSNK1G2, CSNK2B, CTBP1, CTC1, CTNNA1, CTNNB1, CTNS, CTRL, CTSH, CTU2, CUL9, CXXC1, CYBA, CYBC1, CYC1, CYTH4, DAZAP1, DAZAP2, DCAF11, DCAF15, DCXR, DDOST, DDX1, DDX11, DDX23, DDX39A, DDX39B, DDX41, DDX5, DDX51, DDX55, DEF8, DELE1, DENND1C, DENND2D, DENND3, DENND4B, DENND5A, DERL3, DGCR8, DGKA, DGKD, DGKZ, DHPS, DHRS1, DHX38, DHX58, DHX9, DIS3L2, DLST, DMTF1, DNAJB11, DNAJC11, DNHD1, DNM1L, DNMT1, DNPEP, DOCK2, DOK3, DPAGT1, DPH2, DPP7, DRAM2, DRG2, DUS1L, DUS3L, DUSP2, DUSP22, DXO, DYNC2I2, DYNLT1, E2F1, E2F4, E4F1, ECSIT, EDC4, EDEM1, EDRF1, EEF1A1, EEF1D, EEF2, EIF1, EIF2B1, EIF2B5, EIF2D, EIF3B, EIF3D, EIF3G, EIF3M, EIF4A1, EIF4A2, EIF4B, EIF4G1, EIF4G2, EIF5A, EIF6, ELAC2, ELL2, EME1, ENO1, ENTPD6, ENTR1, ERCC5, ERGIC3, ESPL1, EVL, EWSR1, EXOC3, EXOC7, EXOSC10, EXOSC9, EZH2, FAN1, FANCA, FANCG, FANCL, FAS, FASN, FASTKD3, FASTKD4, FBXL6, FBXO42, FBXO5, FBXO7, FBXW5, FCER2, FCGR2B, FCHSD1, FCHSD2, FCRL5, FCRLA, FDPS, FDXR, FERMT3, FGR, FHOD1, FIBP, FKBP11, FLII, FLOT1, FMNL1, FUBP3, FUS, FXYD5, FYRD1, GADD45A, GAK, GALT, GAPDH, GBA2, GBF1, GBP1, GCDH, GCSAM, GFUS, GGA1, GGA3, GLT8D1, GLUL, GMNN, GMPPA, GNAS, GNL3, GOLGA8A, GOLGA8B, GON4L, GPAA1, GPR108, GPS2, GPX4, GRHPR, GRINA, GRK2, GRN, GSAP, GSDMD, GSDME, GSTM4, GSTP1, GTF3A, GTF3C2, GTPBP2, GTSE1, GUK1, GUSB, H3-3B, HACL2, HAGHL, HAX1, HCLS1, HDAC1, HDAC10, HDLBP, HECTD3, HGS, HLA-A, HLA-B, HLA-C, HLA-DMA, HLA-DMB, HLA-DOB, HLA-DPA1, HLA-DPB1, HLA-DQA1, HLA-DQB1, HLA-DRA, HLA-DRB1, HLA-E, HLA-F, HMBS, HMGA1, HMGB1, HMGCR, HMGCS1, HMGN1, HMGN2, HMGN3, HNRNPA1, HNRNPA2B1, HNRNPD, HNRNPDL, HNRNPH1, HNRNPH3, HPS1, HPS4, HSF1, HSH2D, HSP90AA1, HSP90AB1, HSP90B1, HSPA14, HSPA5, HSPA8, HSPA9, HSPD1, HSPH1, HYOU1, ICAM1, ICAM3, IDH2, IDH3B, IDI1, IFI16, IFI30, IFI35, IFI44, IFI44L, IFIH1, IFRD2, IGSF8, IK, IKBKB, IL16, IL17RB, ILF2, ILF3, ILK, IMP4, ING4, INPP5E, INPPL1, INTS1, INTS11, INTS3, INTS8, IPO9, IRAG2, IRF1, IRF3, IRF4, IRF5, IRF7, IRF8, IRF9, ISCU, ISL2, IST1, ITGB2, ITGB7, ITIH4, ITPR3, IVNS1ABP, KANSL1, KAT8, KATNB1, KCNAB2, KCNN4, KDM2B, KHSRP, KIF18B, KIF22, KLHL17, KMT2B, KPNA2, KRIT1, KTN1, LAG3, LAMP5, LAPTM5, LBR, LCK, LEMD2, LGALS9, LILRB1, LMBR1L, LMF2, LMNA, LONP1, LPCAT1, LRCH4, LRRFIP1, LRWD1, LSM5, LTA, LZTR1, MAF1, MAN1B1, MAN2A2, MANBA, MAP3K14, MAP4K1, MAP4K2, MAPK11, MAPK12, MAPKAPK2, MAT2A, MAU2, MBD1, MBD4, MBD6, MBTPS1, MCM7, MCOLN2, MCRS1, MED15, MED24, MEF2B, METTL1, METTL17, METTL26, METTL3, MFF, MFN1, MGAT4B, MIA3, MICAL1, MIIP, MINK1, MIS18BP1, MKNK2, MKRN1, MLF2, MLX, MMS19, MOV10, MPC1, MPDU1, MRGBP, MRPL38, MRPL4, MRPL9, MS4A1, MSL1, MSTO1, MTA1, MTCH1, MTFR1L, MUS81, MVD, MX1, MXD3, MYBBP1A, MYBL2, MYD88, MYEF2, MYL12A, MYL6, MYO1C, MYO1G, MYO9B, N4BP2L1, NACA, NADK, NAGK, NAP1L1, NAPA, NAPRT, NARF, NARS1, NAT9, NAXD, NBEAL2, NCAPD2, NCAPG, NCAPH2, NCBP2, NCKAP1L, NCSTN, NDOR1, NDST2, NDUFB10, NDUFS7, NDUFS8, NDUFV1, NECAB3, NELFB, NELFCD, NEMF, NEURL4, NFKBIA, NFKBIE, NFKBIZ, NISCH, NLRC5, NME3, NME4, NMT1, NOC3L, NOL11, NOL8, NOLC1, NOP56, NPEPL1, NR1H2, NRDC, NSMAF, NSMF, NSUN2, NSUN5, NT5C, NT5DC2, NUB1, NUBP2, NUCLEOLIN, NUMA1, NUP205, NUP85, OAS1, OAS2, OAZ1, ODC1, OGFOD2, OGFR, OPTN, OS9, OSBPL9, OSGEP, OXA1L, P2RX1, P3H1, P4HB, PABPC4, PANK4, PARP10, PARP12, PARP2, PASK, PBX2, PCED1A, PCID2, PCK2, PCNA, PCNT, PDCD4, PDIA4, PEX6, PFAS, PFKL, PGGHG, PHF11, PHGDH, PHYKPL, PI4KA, PIDD1, PIEZO1, PIF1, PIGS, PIH1D1, PIK3CD, PIM3, PIP4P1, PISD, PITRM1, PKD1, PKM, PKMYT1, PKN1, PKN2, PLCB2, PLCG2, PLEKHH3, PLEKHM2, PLEKHO1, PLK1, PLK3, PLRG1, PLSCR3, PNP, PNPLA2, PNPLA6, POLD1, POLDIP2, POLE, POLG, POLL, POLM, POLR1H, POLR2B, POLRMT, POMGNT1, POU2AF1, PPAN-P2RY11, PPDPF, PPIF, PPIL2, PPM1A, PPP1R12C, PPP1R16A, PPP1R37, PPP1R7, PPP4C, PPP5C, PPP6R1, PPRC1, PRC1, PREB, PRELID1, PREX1, PRKCD, PRKCSH, PRPF31, PRR14, PRRC2A, PRSS53, PSD4, PSMA4, PSMA7, PSMB10, PSMB8, PSMC3IP, PSMC4, PSMC5, PSMD13, PSMD2, PSME2, PSMG1, PSRC1, PSTPIP1, PTBP1, PTCD3, PTGES2, PTK2B, PTMA, PTPN7, PVRIG, PYCR1, PYCR2, PYGB, RAB18, RABGGTA, RABGGTB, RAC2, RACK1, RAD21, RAD54L, RAD9A, RAE1, RAF1, RALGDS, RAN, RARS2, RASAL3, RASSF5, RASSF7, RBBP4, RBL2, RBM23, RBM39, RBM5, RCC2, RCCD1, RDH11, REC8, RECQL4, RECQL5, REEP4, RELL2, RELT, RETREG2, REV1, REX1BD, REXO1, RFC4, RFNG, RFX5, RFXANK, RGS1, RGS14, RHBDF2, RHOT2, RHPN1, RIC8A, RMC1, RMP64, RNF126, RNF166, RNF19A, RNF213, RNF31, RNF44, RNH1, RNPEPL1, RPL10A, RPL11, RPL12, RPL13, RPL13A, RPL17, RPL18, RPL18A, RPL21, RPL27A, RPL28, RPL3, RPL37A, RPL4, RPL6, RPL7, RPL7A, RPL8, RPL9, RPLP0, RPLP2, RPP21, RPS12, RPS13, RPS14, RPS16, RPS18, RPS2, RPS25, RPS27L, RPS6, RPS6KB2, RPSA, RPUSD1, RRBP1, RRM2, RSAD1, RXRB, SAFB, SAFB2, SAMD10, SAMD9L, SAP25, SAP30BP, SAPCD1, SART3, SASS6, SAT2, SBF1, SBNO2, SCRIB, SCRN2, SDF4, SDR39U1, SEC24C, SEC31B, SEC61A1, SELENOH, SELENOO, SELENOS, SEMA4A, SEMA4D, SEMA7A, SESN2, SETD6, SF1, SF3A2, SFI1, SFT2D1, SGSH, SGSM3, SH2D3A, SHISA8, SHKBP1, SHMT2, SIPA1, SIRT7, SKIC2, SLAMF6, SLAMF7, SLC17A9, SLC20A1, SLC25A1, SLC25A22, SLC25A38, SLC25A39, SLC26A6, SLC2A4RG, SLC2A5, SLC2A6, SLC35A1, SLC35B1, SLC38A2, SLC39A13, SLC44A2, SLC4A2, SLC5A6, SLC75A1, SLC7A6, SLFN13, SMAP2, SMARCD2, SMC4, SMPD4, SNRNP25, SNX17, SP100, SP140, SP140L, SPEN, SPOUT1, SPSB3, SPTBN1, SRA1, SRC, SREBF1, SREBF2, SRP68, SRPRA, SRRM2, SRRT, SRSF5, SS18, SSB, STAG3, STARD3, STAT1, STAT2, STAT6, STK25, STK36, STOML2, STRADA, STRN4, STXBP2, SUGP1, SUGP2, SUN1, SUN2, SURF1, SYNGR2, SYTL1, SYVN1, TACC3, TAF1C, TAF1D, TALDO1, TAOK2, TAP1, TAP2, TBC1D10C, TBC1D9B, TBL3, TBXT, TCF19, TCF25, TCF3, TCIRG1, TCP1, TDG, TECR, TELO2, TENT4A, TEPSIN, TFEB, THEMIS2, THOC1, THOP1, THUMPD1, TIA1, TIMELESS, TIMM44, TLE5, TMBIM1, TMC6, TMC8, TMEM106C, TMEM131, TMEM131L, TMEM132A, TMEM161B, TMEM214, TMEM222, TMEM259, TMEM43, TMEM63B, TMEM94, TMUB2, TMX2, TNFAIP3, TNFRSF10B, TNFRSF14, TNIP1, TNIP2, TNPO2, TOP2A, TOP3B, TPCN1, TPP1, TPT1, TRABD, TRAF3IP3, TRAF7, TRAIP, TRAPPC12, TRAPPC13, TRIM22, TRIM25, TRIM28, TRIM41, TRIO, TRIP6, TRMT2A, TRMU, TROAP, TRPC4AP, TRPT1, TSEN54, TSPAN17, TSPAN33, TSSC4, TTC31, TTK, TUBA1B, TUBB, TUBB4B, TUBG1, TUBG2, TUBGCP6, TUFM, TXNDC5, TXNIP, TYK2, TYMP, TYMS, U2AF2, UAP1L1, UBA3, UBA7, UBE2C, UBE2Q1, UBR4, UBXN6, UCP2, UHRF2, ULK3, UNC119, UNC50, USF2, USP19, USP20, USP3, USP34, USP7, VAMP2, VCP, VCPKMT, VILL, VIM, VPS13B, VPS16, VPS28, VPS39, WASHC2C, WBP2, WDR11, WDR18, WDR24, WDR41, WDR5, WDR55, WDR62, WDR75, WDR77, WDR91, WIPI2, WRAP73, XAB2, XAF1, XPC, XPNPEP1, XRCC3, YBX1, YIPF3, YJU2B, YTHDC1, YTHDC2, YWHAB, ZBTB32, ZC3H12A, ZC3H7A, ZCCHC8, ZFAND5, ZFC3H1, ZFYVE19, ZNF266, ZNF276, ZNF302, ZNF335, ZNF384, ZNF598, ZNF692, ZNF76, ZRANB2, ZWINT
Column: Supplemental_Tables.xlsx-Table_S2-Unnamed_3

Genes (11): CCM2, CHKB, CYBA, EEF1A1, HLA-A, HLA-B, HLA-C, HLA-DQA1, HLA-DQB1, OXA1L, RPS2
Column: Supplemental_Tables.xlsx-Table_S4-Unnamed_9

Genes (35): ACAD9, ACTB, ACTG1, ADAM8, ARL16, CCL4, CD22, CD38, CHDH, CLINT1, CPT1B, CTSC, CTSH, EDEM1, ERAP1, ERAP2, FCRL5, GOLGA8A, HLA-A, HLA-B, HLA-C, HLA-DPA1, HLA-DQA1, HLA-DQB1, HSP90AA1, IFI44L, KYAT3, PARP14, PLK1, PTPN12, RPS2, SDR39U1, SEL1L3, TAP2, TELO2
Column: Supplemental_Tables.xlsx-Table_S5-Unnamed_3

Paper: PMC12047268
